Paper: PMC9159918
Gene lists read by software from the paper's tables and supplementary files (Rummagene). Names were converted to human gene symbols, whatever the organism studied; row order is not kept.

Column: v1.xml-Table_1-Unnamed_7
Genes (10): ACTMAP, CHRNA2, CHRNA4, CHRNA5, EGLN2, NRBP1, REV3L, RFC1, UGDH, WDPCP

Column: v1.xml-Table_3-Unnamed_1
Genes (14): AP1S3, BORCS7, CHRNA2, CHRNA5, EGLN2, HTT, KLKB1, LRRC37A2, NT5C2, P3H1, PSMA4, RFC1, SHE, XRCC3
